Paper: PMC6425760
Gene lists read by software from the paper's tables and supplementary files (Rummagene). Names were converted to human gene symbols, whatever the organism studied; row order is not kept.

Column: v1.xml-Table_2-Nearest_Gene; v1.xml-Table_4-Nearest_Gene
Genes (10): TNFRSF11B MPP7 CCDC170 ESR1 AFF3 FAM3C COLEC10 SMOC1 NGF LRP5
